Source: Rummagene, which extracts columns of genes from supplementary tables. Genes are given as human symbols even where the study used another organism, and not in the table's order.

Genes (133): RHOC, STX1A, RTN1, ANXA2, LMNB1, MTHFD2, CDC20, DPYSL3, TAP1, KIAA0513, DYNLT1, PRDX4, ARHGDIB, VIM, ATP1B1, NPTX1, APOD, LAPTM5, MMP2, MSN, ACTA2, IDS, WASF1, F2R, RRM2, CD99, MAP7, NRGN, ADM, MAL, COL1A2, SOX4, GNAO1, LTF, MYC, SLC9A6, VAMP2, S100A11, CKS2, SYT1, KCNAB2, GBP1, RGS7, IDH1, INA, CREG2, EZH2, CNN3, SERPINE1, PDPN, PLP2, ENO2, PCOLCE, CD44, GPX3, CCNB2, ITPR1, EPHB6, LAMC1, APOC1, IGFBP4, RAB13, CTSC, LGALS1, HPRT1, CHGB, VSNL1, PAK1, TGFBI, APBB1, OLFM3, GPNMB, EEF1A2, MEST, KCNK1, SERPINA3, MCM2, FLNA, SNCA, KLK6, SERPINA1, NPC2, PLOD2, MYBL2, COL4A1, L1CAM, PLSCR1, TNC, NID1, S100A10, SPARC, ANXA5, NAP1L3, ITGB2, CHGA, ANXA1, ARPC1B, PRKCZ, FOXM1, CDK4, HSPG2, TIMP1, SYN1, ALDOC, PRKCG, IGFBP2, STXBP1, PDE1A, PCNA, TOP2A, CAPG, SPOCK1, C11orf87, LPL, CTSS, COL1A1, BST2, SNAP25, STMN2, MGP, TAGLN2, EGFR, RIMS3, PPP3CA, EFEMP1, YWHAH, MYO5A, SLC17A7, AEBP1, BASP1, COL3A1, CD163, IGFBP7
Column: JCMM-24-10075-s008.xlsx-Sheet1-Table_S1_The_list_of_differential_expressed_genes_expression
Caption: 133 significantly DEGs in these datasets, including 82 up‐regulated and 51 down‐regulated DEGs (Table **S1**)  Table S1  Click here for additional data file

Genes (8): CDC20, MCM2, MYC, MYBL2, TOP2A, EZH2, CDK4, FOXM1
Column: JCMM-24-10075-s010.xlsx-Sheet1-Unnamed_2
Caption: their network interaction with lncRNA, miRNA and transcription factors (TF) (Figure 9 and Table **S3**)  Table S3  Click here for additional data file

Paper: PMC7520335
